Source: Rummagene, which extracts columns of genes from supplementary tables. Genes are given as human symbols even where the study used another organism, and not in the table's order.

Genes (213): AHR, AR, ARNT, ASCL2, ATF3, ATF4, ATOH8, BCL6, BMI1, BRCA1, BRD7, CBFB, CDX1, CEBPA, CEBPB, CEBPD, CREB1, CTNNB1, CUX1, DDIT3, DDX5, DLX5, E2F1, E2F2, E2F3, E2F7, EED, EGR1, EGR2, EGR3, EHF, EHMT2, ELK1, ELK3, EMX2, EPAS1, ESR1, ESR2, ETS1, ETS2, ETV4, EZH2, FOS, FOSB, FOSL1, FOXA2, FOXD3, FOXF2, FOXM1, FOXO1, FOXO3, FOXP3, GATA1, GATA2, GATA3, GATA4, GATA6, GFI1, GLI1, GRHL2, GRHL3, HDAC1, HDAC2, HES1, HES5, HIF1A, HLF, HMGA1, HNF1A, HNF4A, HOXA10, HOXA9, HOXB7, HOXD10, HSF1, HSF2, IRF4, JUN, JUNB, JUND, KAT2B, KDM1A, KDM4A, KDM5B, KHSRP, KLF2, KLF3, KLF4, KLF5, KLF8, KLF9, KMT2A, LEF1, LIN28A, LIN28B, LMX1A, MAFB, MBD2, MECOM, MECP2, MEF2A, MEF2C, MEIS1, MITF, MNT, MTA1, MYB, MYC, MYCN, MYF5, MYOD1, MYOG, NANOG, NCOR1, NCOR2, NFATC1, NFATC3, NFE2L2, NFIA, NFIB, NFKB1, NFKB2, NKX2-1, NKX2-5, NOTCH1, NR1H2, NR1H3, NR1H4, NR2E1, NR3C2, NR5A2, ONECUT1, PAX4, PAX5, PAX6, PAX8, PBX1, PBX2, PCGF2, POU2F1, POU2F2, POU5F1, PPARA, PPARG, PRDM1, PROX1, RARA, RB1, RBBP5, RBPJ, REL, RELA, RELB, REPIN1, REST, RREB1, RUNX1, RUNX1T1, RUNX2, RUNX3, RXRA, SIRT6, SIX1, SMAD1, SMAD2, SMAD3, SMAD4, SNAI1, SNAI2, SON, SOX2, SOX4, SOX9, SP1, SP7, SPI1, SRC, SREBF1, SREBF2, SRF, STAT3, STAT4, STAT6, SUZ12, TAL1, TBX1, TCF3, TCF4, TCF7L2, TEAD1, TEAD2, TFAP2A, TFAP2C, THRA, TLX1, TLX3, TP53, TP63, TP73, TTF1, TWIST1, UBE2I, USF1, VDR, XBP1, YBX1, YY1, ZBTB16, ZBTB4, ZBTB7A, ZEB1, ZEB2, ZFP42
Column: Table1.XLSX-Table_S1-Target_Gene; Table1.XLSX-Table_S1-TF_name

Paper: PMC11091382
